Paper: PMC6798124
Source: Rummagene, which extracts columns of genes from supplementary tables. Genes are given as human symbols even where the study used another organism, and not in the table's order.

Column: JVI.00559-19.nxml--Gene
Caption: of its respective time course and log10 transformed. Primer sequences can be found in **Table 1**  Primers used for analysis of gene expression by qRT-PCRIFNA2IFNB1IFNL1IFNL2IFNL3IFIT2IFITM1IFITM3CXCL10IRF7ISG15Mx1OAS1RIG-ICCL5CCL8RPS11ACTBTUBA1B
Genes (18): ACTB, CCL5, CCL8, CXCL10, IFIT2, IFITM1, IFITM3, IFNA2, IFNB1, IFNL1, IFNL2, IFNL3, IRF7, ISG15, OAS1, RIGI, RPS11, TUBA1B
